Paper: PMC10564744 (part 2 of 2)
Source: Rummagene, which extracts columns of genes from supplementary tables. Genes are given as human symbols even where the study used another organism, and not in the table's order.

Column: 41467_2023_42093_MOESM7_ESM.xlsx-Sheet1-HM_KRAS_signaling_down_200_CDH16
Caption: Supplementary Data 4
Genes (198): ABCB11 ABCG4 ACTC1 ADRA2C AKR1B10 ALOX12B AMBN ARHGDIG ARPP21 ASB7 ATP4A ATP6V1B1 BARD1 BMPR1B BRDT BTG2 C5 CACNA1F CACNG1 CALCB CALML5 CAMK1D CAPN9 CCDC106 CCNA1 CCR8 CD207 CD40LG CD80 CDH16 CDKAL1 CELSR2 CHRNG CHST2 CKM CLDN16 CLDN8 CLPS CLSTN3 CNTFR COL2A1 COPZ2 COQ8A CPA2 CPB1 CPEB3 CYP11B2 CYP39A1 DCC DLK2 DTNB EDAR EDN1 EDN2 EFHD1 EGF ENTPD7 EPHA5 FGF16 FGF22 FGFR3 FGGY FSHB GAMT GDNF GP1BA GP2 GPR19 GPR3 GPRC5C GRID2 GTF3C5 HNF1A HSD11B2 HTR1B HTR1D IDUA IFI44L IFNG IGFBP2 IL12B IL5 INSL5 IRS4 ITGB1BP2 ITIH3 KCND1 KCNE2 KCNMB1 KCNN1 KCNQ2 KLHDC8A KLK7 KLK8 KRT1 KRT13 KRT15 KRT4 KRT5 LFNG LGALS7 LYPD3 MACROH2A2 MAGIX MAST3 MEFV MFSD6 MSH5 MTHFR MX1 MYH7 MYO15A MYOT NGB NOS1 NPHS1 NR4A2 NR6A1 NRIP2 NTF3 NUDT11 OXT P2RX6 P2RY4 PAX3 PAX4 PCDHB1 PDCD1 PDE6B PDK2 PKP1 PLAG1 PNMT PRKN PRODH PROP1 PTGFR PTPRJ RGS11 RIBC2 RSAD2 RYR1 RYR2 SCGB1A1 SCN10A SELENOP SERPINA10 SERPINB2 SGK1 SHOX2 SIDT1 SKIL SLC12A3 SLC16A7 SLC25A23 SLC29A3 SLC30A3 SLC38A3 SLC5A5 SLC6A14 SLC6A3 SMPX SNCB SNN SOX10 SPHK2 SPRR3 SPTBN2 SSTR4 STAG3 SYNPO TAS2R4 TCF7L1 TCL1A TENM2 TENT5C TEX15 TFAP2B TFCP2L1 TFF2 TG TGFB2 TGM1 THNSL2 THRB TLX1 TNNI3 TSHB UGT2B17 UPK3B VPREB1 VPS50 WNT16 YBX2 YPEL1 ZBTB16 ZC2HC1C ZNF112

Column: 41467_2023_42093_MOESM7_ESM.xlsx-Sheet1-HM_Myc_targets_240_PCNA
Caption: Supplementary Data 4
Genes (240): ABCE1 ACP1 AIMP2 AP3S1 APEX1 BUB3 BYSL C1QBP CAD CANX CBX3 CCNA2 CCT2 CCT3 CCT4 CCT5 CCT7 CDC20 CDC45 CDK2 CDK4 CLNS1A CNBP COPS5 COX5A CSTF2 CTPS1 CUL1 CYC1 DCTPP1 DDX18 DDX21 DEK DHX15 DUSP2 DUT EEF1B2 EIF1AX EIF2S1 EIF2S2 EIF3B EIF3D EIF3J EIF4A1 EIF4E EIF4G2 EIF4H EPRS1 ERH ETF1 EXOSC5 EXOSC7 FAM120A FARSA FASTKD4 FBL G3BP1 GLO1 GNL3 GOT2 GRWD1 GSPT1 H2AZ1 HDAC2 HDDC2 HDGF HK2 HNRNPA1 HNRNPA2B1 HNRNPA3 HNRNPC HNRNPD HNRNPR HNRNPU HPRT1 HSP90AB1 HSPD1 HSPE1 IARS1 IFRD1 ILF2 IMP4 IMPDH2 IPO4 KARS1 KPNA2 KPNB1 LAS1L LDHA LSM2 LSM7 MAD2L1 MAP3K6 MCM2 MCM4 MCM5 MCM6 MCM7 MPHOSPH10 MRPL23 MRPL9 MRPS18B MRTO4 MYBBP1A MYC NAP1L1 NCBP1 NCBP2 NDUFAB1 NDUFAF4 NHP2 NIP7 NME1 NOC4L NOLC1 NOP16 NOP2 NOP56 NPM1 ODC1 ORC2 PA2G4 PABPC1 PABPC4 PCBP1 PCNA PES1 PGK1 PHB1 PHB2 PLK1 PLK4 POLD2 POLE3 PPAN PPIA PPM1G PPRC1 PRDX3 PRDX4 PRMT3 PRPF31 PRPS2 PSMA1 PSMA2 PSMA4 PSMA6 PSMA7 PSMB2 PSMB3 PSMC4 PSMC6 PSMD1 PSMD14 PSMD3 PSMD7 PSMD8 PTGES3 PUS1 PWP1 RABEPK RACK1 RAD23B RAN RANBP1 RCL1 RFC4 RNPS1 RPL14 RPL18 RPL22 RPL34 RPL6 RPLP0 RPS10 RPS2 RPS3 RPS5 RPS6 RRM1 RRP12 RRP9 RSL1D1 RUVBL2 SERBP1 SET SF3A1 SF3B3 SLC19A1 SLC25A3 SLC29A2 SMARCC1 SNRPA SNRPA1 SNRPB2 SNRPD1 SNRPD2 SNRPD3 SNRPG SORD SRM SRPK1 SRSF1 SRSF2 SRSF3 SRSF7 SSB SSBP1 STARD7 SUPV3L1 SYNCRIP TARDBP TCOF1 TCP1 TFB2M TFDP1 TMEM97 TOMM70 TRA2B TRIM28 TUFM TXNL4A TYMS U2AF1 UBA2 UBE2E1 UBE2L3 UNG USP1 UTP20 VBP1 VDAC1 VDAC3 WDR43 WDR74 XPO1 XPOT XRCC6 YWHAE YWHAQ

Column: 41467_2023_42093_MOESM7_ESM.xlsx-Sheet1-HM_Estrogen_response_299_GREB1
Caption: Supplementary Data 4
Genes (299): ABAT ABCA3 ABHD2 ABLIM1 ACOX2 ADCY1 ADCY9 ADD3 AFF1 AGR2 AKAP1 ALDH3A2 ALDH3B1 AMFR ANXA9 AQP3 AR AREG ARL3 ASB13 ASCL1 ASS1 ATP2B4 B4GALT1 BAG1 BATF BCL11B BCL2 BHLHE40 BLVRB BTG3 CA12 CA2 CACNA2D2 CALB2 CALCR CANT1 CAV1 CBFA2T3 CCN5 CCNA1 CCND1 CD44 CD9 CDC20 CDC6 CDH1 CELSR1 CELSR2 CHPT1 CHST8 CISH CKB CLDN7 CLIC3 COX6C CPE CXCL12 CXCL14 CYP26B1 CYP4F11 DCXR DEPTOR DHCR7 DHRS2 DHRS3 DLC1 DLG5 DNAJC1 DNAJC12 DUSP2 DYNLT3 EEIG1 EGR3 ELF1 ELF3 ELOVL2 ELOVL5 EMP2 ENDOD1 ESRP2 ETFB FABP5 FARP1 FASN FCMR FDFT1 FGFR3 FHL2 FKBP4 FKBP5 FLNB FOS FOXC1 FRK GAB2 GAL GALE GFRA1 GFUS GINS2 GJA1 GJB3 GLA GPER1 GREB1 HES1 HMGCS2 HOMER2 HPRT1 HR HSPA4L HSPB8 ID2 IDH2 IGF1R IGFBP4 IGSF1 IL17RB IL6ST IMPA2 INHBB INPP5F ISG20 ISG20L2 ITPK1 JAK1 JAK2 KAZN KCNK15 KCNK5 KDM4B KIF20A KLF10 KLF4 KLK10 KLK11 KRT13 KRT15 KRT18 KRT19 KRT8 LAD1 LAMC2 LARGE1 LLGL2 LRIG1 LSR LTF MAPK13 MAPT MAST4 MDK MED13L MED24 MEST METTL3 MICB MINDY1 MLPH MOCS2 MPPED2 MREG MSMB MUC1 MYB MYBBP1A MYBL1 MYC MYOF NAB2 NADSYN1 NAV2 NBL1 NCOR2 NHERF1 NMU NPY1R NRIP1 NXT1 OLFM1 OLFML3 OPN3 OVOL2 P2RY2 PAPSS2 PCP4 PDCD4 PDLIM3 PDZK1 PERP PEX11A PGR PKP3 PLAAT3 PLAC1 PLK4 PLXNB1 PMAIP1 PODXL PPIF PRKAR2B PRLR PRSS23 PTGER3 PTGES PTPN6 RAB17 RAB31 RABEP1 RAPGEFL1 RARA RASGRP1 RBBP8 REEP1 RET RETREG1 RHOBTB3 RHOD RNASEH2A RPS6KA2 RRP12 S100A9 SCARB1 SCNN1A SCUBE2 SEC14L2 SEMA3B SERPINA1 SERPINA3 SERPINA5 SFN SGK1 SH3BP5 SIAH2 SLC16A1 SLC19A2 SLC1A1 SLC1A4 SLC22A5 SLC24A3 SLC26A2 SLC27A2 SLC29A1 SLC2A1 SLC2A8 SLC37A1 SLC39A6 SLC7A2 SLC7A5 SNX10 SNX24 SORD SOX3 ST14 ST6GALNAC2 STC2 STIL SULT2B1 SVIL SYBU SYNGR1 SYT12 TBC1D30 TFAP2C TFF1 TFF3 TFPI2 TGIF2 TGM2 TH THSD4 TIAM1 TIPARP TJP3 TMEM164 TMPRSS3 TNNC1 TOB1 TOP2A TPBG TPD52L1 TPSAB1 TRIM29 TSKU TSPAN13 TST TTC39A TUBB2B UGCG UGDH UNC119 UNC13B WFS1 WWC1 XBP1 XRCC3 ZFP36 ZNF185

Column: 41467_2023_42093_MOESM7_ESM.xlsx-Sheet1-IPA_ERK_MAPK_Signaling_184_RAPGEF1
Caption: Supplementary Data 4
Genes (183): ARAF ATF1 ATF2 ATF4 ATM BAD BCAR1 BRAF CREB1 CREB3 CREB3L4 CREB5 CREBBP CRK CRKL DOCK1 DUSP1 DUSP2 DUSP4 DUSP6 DUSP9 EIF4E EIF4EBP1 ELF1 ELF2 ELF3 ELF4 ELF5 ELK1 ELK3 EP300 ESR1 ETS1 ETS2 FOS FYN GRB2 H3-4 H3C14 HRAS HSPB1 HSPB2 HSPB3 HSPB7 ITGA2 ITGA3 ITGA4 ITGA5 ITGB1 JMJD7-PLA2G4B KRAS KSR1 LAMTOR3 MAP2K1 MAP2K2 MAPK1 MAPK3 MAPKAPK5 MKNK1 MKNK2 MOS MRAS MYC MYCN NFATC1 NRAS PAK1 PAK2 PAK3 PAK4 PAK5 PAK6 PIK3C2A PIK3C2B PIK3C2G PIK3C3 PIK3CA PIK3CB PIK3CD PIK3CG PIK3R1 PIK3R2 PIK3R3 PIK3R4 PIK3R5 PIK3R6 PLA2G10 PLA2G12A PLA2G12B PLA2G1B PLA2G2A PLA2G2D PLA2G2E PLA2G2F PLA2G3 PLA2G4A PLA2G4C PLA2G4D PLA2G4E PLA2G4F PLA2G5 PLA2G6 PLCG1 PLCG2 PPARG PPM1J PPM1L PPP1CA PPP1CB PPP1CC PPP1R10 PPP1R11 PPP1R12A PPP1R14A PPP1R14B PPP1R14C PPP1R14D PPP1R3A PPP1R3C PPP1R3D PPP1R7 PPP2CA PPP2CB PPP2R1A PPP2R1B PPP2R2A PPP2R2B PPP2R2C PPP2R3A PPP2R3B PPP2R5A PPP2R5B PPP2R5C PPP2R5D PPP2R5E PRKACA PRKACB PRKACG PRKAG1 PRKAG2 PRKAR1A PRKAR1B PRKAR2A PRKAR2B PRKCA PRKCB PRKCD PRKCE PRKCG PRKCI PTK2 PTK2B PTPA PXN RAC1 RAC2 RAC3 RAF1 RAP1A RAP1B RAPGEF1 RAPGEF3 RAPGEF4 RPS6KA1 RPS6KA4 RPS6KA5 RRAS RRAS2 SHC1 SOS1 SOS2 SRC SRF STAT1 STAT3 TLN1 TLN2 VRK2 YWHAB YWHAG YWHAH YWHAQ YWHAZ

Column: 41467_2023_42093_MOESM7_ESM.xlsx-Sheet1-IPA_HMGB1_Signaling_93_MAP2K4
Caption: Supplementary Data 4
Genes (93): AGER AKT1 AKT2 AKT3 ATM CCL2 CDC42 CXCL8 DIRAS3 ELK1 FNBP1 FOS HAT1 HMGB1 HRAS ICAM1 IFNG IFNGR1 IFNGR2 IL1A IL1R1 JUN KAT2A KAT2B KAT6A KAT6B KAT7 KRAS MAP2K1 MAP2K2 MAP2K3 MAP2K4 MAP2K5 MAP2K6 MAP2K7 MAPK1 MAPK10 MAPK11 MAPK12 MAPK13 MAPK14 MAPK3 MAPK8 MAPK9 MRAS NFKB1 NFKB2 NGFR NRAS PIK3C2A PIK3C2B PIK3C2G PIK3C3 PIK3CA PIK3CB PIK3CD PIK3CG PIK3R1 PIK3R2 PIK3R3 PIK3R4 PIK3R5 PIK3R6 PLAT RAC1 RBBP7 RELA RHOA RHOB RHOC RHOD RHOF RHOG RHOH RHOJ RHOQ RHOT1 RHOT2 RHOU RHOV RND2 RND3 RRAS RRAS2 SELE SERPINE1 SP1 TLR4 TNF TNFRSF11B TNFRSF1A TNFRSF1B VCAM1

Column: 41467_2023_42093_MOESM7_ESM.xlsx-Sheet1-IPA_ErbB_Signaling_85_MAP2K4
Caption: Supplementary Data 4
Genes (84): AKT1 ATM BTC CDC42 EGF EGFR ELK1 ERBB2 ERBB3 ERBB4 EREG FOS FOXO1 GRB2 GSK3B HBEGF HRAS JUN KRAS MAP2K1 MAP2K2 MAP2K3 MAP2K4 MAP2K6 MAPK1 MAPK10 MAPK11 MAPK12 MAPK13 MAPK14 MAPK3 MAPK8 MAPK9 MRAS MTOR NCK1 NCK2 NRAS NRG1 NRG2 NRG3 NRG4 PAK1 PAK2 PAK3 PAK4 PAK5 PAK6 PDPK1 PIK3C2A PIK3C2B PIK3C2G PIK3C3 PIK3CA PIK3CB PIK3CD PIK3CG PIK3R1 PIK3R2 PIK3R3 PIK3R4 PIK3R5 PIK3R6 PLCG1 PLCG2 PRKCA PRKCB PRKCD PRKCE PRKCG PRKCH PRKCI PRKCQ PRKCZ PRKD1 PRKD3 RAF1 RPS6KB1 RRAS RRAS2 SHC1 SOS1 SOS2 TGFA

Column: 41467_2023_42093_MOESM7_ESM.xlsx-Sheet1-IPA_PTEN_Signaling_115_RAC2
Caption: Supplementary Data 4
Genes (115): AKT1 AKT2 AKT3 BAD BCAR1 BCL2 BCL2L1 BCL2L11 BMPR1A BMPR1B BMPR2 CASP3 CASP9 CBL CCND1 CDC42 CDKN1A CDKN1B CHUK CNKSR3 CSNK2A1 CSNK2A2 CSNK2B DDR1 EGFR FASLG FGFR1 FGFR2 FGFR3 FGFR4 FGFRL1 FLT1 FLT4 FOXG1 FOXO1 FOXO3 FOXO4 GHR GRB2 GSK3A GSK3B H2BW2 HRAS IGF1R IGF2R IKBKB IKBKE IKBKG ILK INPP5B INPP5D INPP5F INPP5K INPPL1 INSR ITGA2 ITGA3 ITGA4 ITGA5 ITGB1 KDR KRAS MAGI1 MAGI2 MAGI3 MAP2K1 MAP2K2 MAPK1 MAPK3 MAST2 MCRS1 MRAS NFKB1 NFKB2 NGFR NRAS NTRK1 NTRK2 NTRK3 OCRL PDGFRA PDGFRB PDPK1 PIK3CA PIK3CB PIK3CD PIK3CG PIK3R1 PIK3R2 PIK3R3 PIK3R5 PREX2 PRKCZ PTEN PTK2 RAC1 RAC2 RAC3 RAF1 RELA RPS6KB1 RPS6KB2 RRAS RRAS2 SHARPIN SHC1 SOS1 SOS2 SYNJ1 SYNJ2 TGFBR1 TGFBR2 TGFBR3 TNFRSF11A YWHAH

Column: 41467_2023_42093_MOESM7_ESM.xlsx-Sheet1-IPA_PI3K_AKT_Signaling_120_RAF1
Caption: Supplementary Data 4
Genes (120): AKT1 AKT2 AKT3 BAD BCL2 BCL2L1 CCND1 CDC37 CDKN1A CDKN1B CHUK CTNNB1 EIF4E EIF4EBP1 FOXO1 FOXO3 GAB1 GAB2 GDF15 GRB2 GSK3A GSK3B GYS1 GYS2 H2BW2 HRAS HSP90AA1 HSP90AB1 HSP90B1 IKBKB IKBKE IKBKG ILK INPP5B INPP5D INPP5F INPP5K INPPL1 ITGA2 ITGA3 ITGA4 ITGA5 ITGB1 JAK1 JAK2 JAK3 KRAS LIMS1 MAP2K1 MAP2K2 MAP3K5 MAP3K8 MAPK1 MAPK3 MAPK8IP1 MCL1 MDM2 MRAS MTOR NANOG NFKB1 NFKB2 NFKBIA NFKBIB NFKBIE NOS3 NRAS OCRL PDPK1 PIK3CA PIK3CB PIK3CD PIK3CG PIK3R1 PIK3R2 PIK3R3 PPM1J PPM1L PPP2CA PPP2CB PPP2R1A PPP2R1B PPP2R2A PPP2R2B PPP2R2C PPP2R3A PPP2R3B PPP2R5A PPP2R5B PPP2R5C PPP2R5D PPP2R5E PRKCZ PTEN PTGS2 PTPA RAF1 RELA RHEB RPS6KB1 RPS6KB2 RRAS RRAS2 SFN SHC1 SOS1 SOS2 SYNJ1 SYNJ2 THEM4 TP53 TSC1 TSC2 TYK2 YWHAB YWHAE YWHAG YWHAH YWHAQ YWHAZ

Column: 41467_2023_42093_MOESM7_ESM.xlsx-Sheet1-IPA_HER_2_Signaling_in_Breast_Cancer_76_BAD
Caption: Supplementary Data 4
Genes (75): AKT1 AKT2 AKT3 ATM BAD CASP9 CCND1 CCNE1 CCNE2 CDC42 CDK6 CDKN1A CDKN1B EGF EGFR ERBB2 ERBB3 FOXO1 GRB2 GSK3A GSK3B H2BW2 HRAS ITGB1 ITGB2 ITGB3 ITGB4 ITGB5 ITGB6 ITGB7 ITGB8 KRAS MAP3K5 MDM2 MMP2 MRAS NRAS NRG1 PARD3 PARD6A PARD6B PARD6G PIK3C2A PIK3C2B PIK3C2G PIK3C3 PIK3CA PIK3CB PIK3CD PIK3CG PIK3R1 PIK3R2 PIK3R3 PIK3R4 PIK3R5 PIK3R6 PLCG1 PRKCA PRKCB PRKCD PRKCE PRKCG PRKCH PRKCI PRKCQ PRKCZ PRKD1 PRKD3 RRAS RRAS2 SOS1 SOS2 TP53 TSC1 TSC2

Column: 41467_2023_42093_MOESM7_ESM.xlsx-Sheet1-IPA_mTOR_Signaling_182_PLD2
Caption: Supplementary Data 4
Genes (179): AKT1 AKT1S1 AKT2 AKT3 ATG13 ATM DDIT4 DGKZ DIRAS3 EIF3A EIF3B EIF3D EIF3E EIF3F EIF3G EIF3H EIF3I EIF3J EIF3K EIF3L EIF3M EIF4A1 EIF4A2 EIF4A3 EIF4B EIF4E EIF4EBP1 EIF4G1 EIF4G2 EIF4G3 FAU FKBP1A FNBP1 GNB1L GPLD1 HIF1A HMOX1 HRAS INS INSR IRS1 KRAS MAPK1 MAPK3 MAPKAP1 MLST8 MRAS MTOR NAPEPLD NRAS PDGFC PDPK1 PGF PIK3C2A PIK3C2B PIK3C2G PIK3C3 PIK3CA PIK3CB PIK3CD PIK3CG PIK3R1 PIK3R2 PIK3R3 PIK3R4 PIK3R5 PIK3R6 PLD1 PLD2 PLD3 PLD4 PLD6 PPM1J PPM1L PPP2CA PPP2CB PPP2R1A PPP2R1B PPP2R2A PPP2R2B PPP2R2C PPP2R3A PPP2R3B PPP2R5A PPP2R5B PPP2R5C PPP2R5D PPP2R5E PRKAA1 PRKAA2 PRKAB1 PRKAB2 PRKAG1 PRKAG2 PRKCA PRKCB PRKCD PRKCE PRKCG PRKCH PRKCI PRKCQ PRKCZ PRKD1 PRKD3 PROK1 PRR5 PRR5L PTPA RAC1 RHEB RHOA RHOB RHOC RHOD RHOF RHOG RHOH RHOJ RHOQ RHOT1 RHOT2 RHOU RHOV RICTOR RND2 RND3 RPS10 RPS11 RPS12 RPS13 RPS14 RPS15 RPS15A RPS16 RPS18 RPS19 RPS2 RPS20 RPS21 RPS23 RPS24 RPS25 RPS26 RPS27 RPS27A RPS27L RPS28 RPS29 RPS3 RPS3A RPS4X RPS4Y1 RPS4Y2 RPS5 RPS6 RPS6KA1 RPS6KA2 RPS6KA3 RPS6KA4 RPS6KA5 RPS6KA6 RPS6KB1 RPS6KB2 RPS7 RPS8 RPS9 RPSA RPTOR RRAS RRAS2 STK11 TSC1 TSC2 ULK1 VEGFA VEGFB VEGFC VEGFD

Column: 41467_2023_42093_MOESM7_ESM.xlsx-Sheet1-IPA_AMPK_Signaling_130_CAB39
Caption: Supplementary Data 4
Genes (130): ACACA ACACB ADIPOQ ADRA1A ADRA1B ADRA1D ADRA2A ADRA2B ADRA2C ADRB1 ADRB2 ADRB3 AK1 AK2 AK3 AK4 AK5 AK7 AK8 AKT1 AKT2 AKT3 ATM CAB39 CFTR CHRNA10 CHRNA3 CHRNA4 CHRNA5 CHRNA9 CHRNB1 CHRNB4 CHRNE CKM CPT1A CPT1B CPT1C CPT2 EIF4EBP1 FASN GNAS GYS1 GYS2 HLTF HMGCR INS INSR IRS1 IRS2 KAT2B LEP LIPE MAP2K3 MAPK1 MAPK11 MAPK12 MAPK13 MAPK14 MLYCD MRAS MTOR NOS3 PDPK1 PFKFB1 PFKFB2 PFKFB3 PFKFB4 PFKL PFKM PFKP PIK3C2A PIK3C2B PIK3C2G PIK3C3 PIK3CA PIK3CB PIK3CD PIK3CG PIK3R1 PIK3R2 PIK3R3 PIK3R4 PIK3R5 PIK3R6 PPAT PPM1A PPM1B PPM1D PPM1G PPM1J PPM1L PPP2CA PPP2CB PPP2R1A PPP2R1B PPP2R2A PPP2R2B PPP2R2C PPP2R3A PPP2R3B PPP2R5A PPP2R5B PPP2R5C PPP2R5D PPP2R5E PRKAA1 PRKAA2 PRKAB1 PRKAB2 PRKACA PRKACB PRKACG PRKAG1 PRKAG2 PRKAR1A PRKAR1B PRKAR2A PRKAR2B PTPA RPS6KB1 RPTOR SMARCA2 SMARCA4 SMARCD2 SRC STK11 STRADA TAF9 TSC1 TSC2

Column: 41467_2023_42093_MOESM7_ESM.xlsx-Sheet1-IPA_p38_MAPK_Signaling_114_TGFBR1
Caption: Supplementary Data 4
Genes (113): ATF1 ATF2 ATF4 CDC25B CREB1 CREB3 CREB3L4 CREB5 CREBBP DAXX DDIT3 DUSP1 DUSP10 EEF2K ELK1 EP300 FADD FAS FASLG H3-4 H3C14 HMGN1 HSPB1 HSPB2 HSPB3 HSPB7 IL18 IL18RAP IL1A IL1B IL1R1 IL1R2 IL1RAP IL1RAPL1 IL1RAPL2 IL1RN IL33 IL33R IL36A IL36B IL36G IL36R IL36RN IL37 IL38 IRAK1 IRAK2 IRAK3 IRAK4 JMJD7-PLA2G4B MAP2K3 MAP2K4 MAP2K6 MAP3K5 MAP3K7 MAP4K1 MAPK11 MAPK12 MAPK13 MAPK14 MAPKAPK2 MAPKAPK3 MAPKAPK5 MAPT MAX MEF2A MEF2B MEF2C MEF2D MKNK1 MKNK2 MYC PLA2G10 PLA2G12A PLA2G12B PLA2G1B PLA2G2A PLA2G2D PLA2G2E PLA2G2F PLA2G3 PLA2G4A PLA2G4C PLA2G4D PLA2G4E PLA2G4F PLA2G5 PLA2G6 RPS6KA1 RPS6KA2 RPS6KA3 RPS6KA4 RPS6KA5 RPS6KA6 RPS6KB1 RPS6KB2 SRF STAT1 TAB1 TAB2 TGFB1 TGFB2 TGFB3 TGFBR1 TGFBR2 TIFA TNF TNFRSF1A TNFRSF1B TP53 TRADD TRAF2 TRAF6

Column: 41467_2023_42093_MOESM7_ESM.xlsx-Sheet1-IPA_Myc_Mediated_Apoptosis_Signaling_58_CDKN2A
Caption: Supplementary Data 4
Genes (58): AKT1 AKT2 AKT3 APAF1 ATM BAD BAX BCL2 BID CASP3 CASP8 CASP9 CDKN2A CYCS FADD FAS FASLG GRB2 HRAS IGF1 IGF1R KRAS MAP2K4 MAPK10 MAPK12 MAPK8 MAPK9 MRAS MYC NRAS PIK3C2A PIK3C2B PIK3C2G PIK3C3 PIK3CA PIK3CB PIK3CD PIK3CG PIK3R1 PIK3R2 PIK3R3 PIK3R4 PIK3R5 PIK3R6 PRKCZ RRAS RRAS2 SFN SHC1 SOS1 SOS2 TP53 YWHAB YWHAE YWHAG YWHAH YWHAQ YWHAZ

Column: 41467_2023_42093_MOESM7_ESM.xlsx-Sheet1-IPA_EGF_Signaling_56_MAP2K4
Caption: Supplementary Data 4
Genes (56): AKT1 AKT2 AKT3 ATM CSNK2A1 CSNK2A2 CSNK2B EGF EGFR ELK1 FOS GRB2 HRAS ITPR1 ITPR2 ITPR3 JAK1 JUN MAP2K1 MAP2K4 MAP2K7 MAP3K1 MAPK1 MAPK11 MAPK12 MAPK13 MAPK14 MAPK3 MAPK8 MTOR PIK3C2A PIK3C2B PIK3C2G PIK3C3 PIK3CA PIK3CB PIK3CD PIK3CG PIK3R1 PIK3R2 PIK3R3 PIK3R4 PIK3R5 PIK3R6 PLCG1 PRKCA RAF1 RASA1 RPS6KB1 SHC1 SOS1 SOS2 SRC SRF STAT1 STAT3

Column: 41467_2023_42093_MOESM7_ESM.xlsx-Sheet1-IPA_VEGF_Signaling_89_EIF1AY
Caption: Supplementary Data 4
Genes (89): ACTA1 ACTA2 ACTB ACTC1 ACTG1 ACTG2 ACTN1 ACTN2 ACTN3 ACTN4 AKT1 AKT2 AKT3 ARNT ATM BAD BCL2 BCL2L1 EIF1 EIF1AX EIF1AY EIF2B1 EIF2B2 EIF2B3 EIF2B4 EIF2B5 EIF2S1 EIF2S2 EIF2S3 ELAVL1 FLT1 FLT4 FOXO1 FOXO3 GRB2 HIF1A HRAS KDR KRAS MAP2K1 MAP2K2 MAPK1 MAPK3 MRAS NOS3 NRAS PDGFC PGF PIK3C2A PIK3C2B PIK3C2G PIK3C3 PIK3CA PIK3CB PIK3CD PIK3CG PIK3R1 PIK3R2 PIK3R3 PIK3R4 PIK3R5 PIK3R6 PLCG1 PLCG2 PRKCA PRKCB PROK1 PTK2 PTK2B PTPN11 PTPN6 PXN RAF1 ROCK1 ROCK2 RRAS RRAS2 SFN SH2D2A SHC1 SOS1 SOS2 SRC VCL VEGFA VEGFB VEGFC VEGFD YWHAE

Column: 41467_2023_42093_MOESM7_ESM.xlsx-Sheet1-IPA_ErbB2_ErbB3_Signaling_56_RAF1
Caption: Supplementary Data 4
Genes (56): AKT1 ATM BAD CCND1 CDKN1B ELK1 ERBB2 ERBB3 ETV4 FOXO1 GRB2 GSK3A GSK3B H2BW2 HRAS JAK3 JUN KRAS MAP2K1 MAP2K2 MAPK1 MAPK3 MRAS MYC NRAS NRG1 NRG2 NRG3 NRG4 PDPK1 PIK3C2A PIK3C2B PIK3C2G PIK3C3 PIK3CA PIK3CB PIK3CD PIK3CG PIK3R1 PIK3R2 PIK3R3 PIK3R4 PIK3R5 PIK3R6 PTEN RAF1 RRAS RRAS2 SHC1 SOS1 SOS2 SP1 STAT3 STAT5A STAT5B TYK2

Column: 41467_2023_42093_MOESM7_ESM.xlsx-Sheet1-IPA_ERK5_Signaling_62_LIF
Caption: Supplementary Data 4
Genes (62): AKT1 ATF2 ATF4 BAD CREB1 CREB3 CREB3L4 CREB5 CREBBP CTF1 EGF EGFR ELK4 EP300 FOS FOSL1 FOXO3 GAB1 GNA12 GNA13 GNAQ HRAS IL6ST KRAS LIF MAP2K5 MAP3K2 MAP3K3 MAP3K8 MAPK7 MEF2A MEF2B MEF2C MEF2D MRAS MYC NGF NRAS NTRK1 PRKCZ PTPN11 RPS6KA1 RPS6KA2 RPS6KA3 RPS6KA4 RPS6KA5 RPS6KA6 RPS6KB1 RPS6KB2 RRAS RRAS2 SFN SGK1 SH2D2A SRC WNK1 YWHAB YWHAE YWHAG YWHAH YWHAQ YWHAZ

Column: 41467_2023_42093_MOESM7_ESM.xlsx-Sheet1-IPA_Mismatch_Repair_in_Eukaryotes_16_PMS2
Caption: Supplementary Data 4
Genes (16): EXO1 FEN1 MLH1 MSH2 MSH3 MSH6 PCNA PMS2 POLD1 RFC1 RFC2 RFC3 RFC4 RFC5 RPA1 SLC19A1

Column: 41467_2023_42093_MOESM7_ESM.xlsx-Sheet1-IPA_Telomere_Extension_by_Telomerase_15_TERF2IP
Caption: Supplementary Data 4
Genes (15): HNRNPA1 HNRNPA2B1 MRE11 NBN PINX1 POT1 RAD50 TERF1 TERF2 TERF2IP TINF2 TNKS TNKS2 XRCC5 XRCC6

Column: 41467_2023_42093_MOESM7_ESM.xlsx-Sheet1-LM_Proliferation_54_TOP2A
Caption: Supplementary Data 4
Genes (54): ASPM AURKA BIRC5 BUB1 BUB1B CCNA2 CCNB1 CCNB2 CCNE2 CDC20 CDCA3 CDCA8 CDK1 CDKN3 CENPA CENPE CENPF CENPU CEP55 CKS2 DLGAP5 DTL FOXM1 GINS1 HJURP KIF11 KIF14 KIF15 KIF18B KIF20A KIF2C KIF4A MAD2L1 MCM10 MELK MKI67 NCAPG NCAPH NDC80 NEK2 NUSAP1 PBK PCLAF PRC1 PTTG1 RACGAP1 RRM2 TOP2A TPX2 TRIP13 TTK TYMS UBE2C ZWINT

Column: 41467_2023_42093_MOESM7_ESM.xlsx-Sheet1-TPW_PI3Kgamma_Signature_10_PDGFA
Caption: Supplementary Data 4
Genes (10): CCL7 CD276 F3 HBEGF IER3 IFIT1 IL6 PDGFA PDGFB PLAU

Column: 41467_2023_42093_MOESM7_ESM.xlsx-Sheet1-TPW_SHC1_pSTAT3_Signature_50_STAT3
Caption: Supplementary Data 4
Genes (50): A2M AGT AKAP12 ATF3 BCL6 C3 CCND2 FEM1C FGB FGG FGL2 FLNB FOS FOSL2 GFPT2 ICAM1 IL6 IL6ST JAK2 KLF11 LAMA3 LBP LDLR MBNL2 MCL1 MMP2 MUC1 NFKB1 NPC1 PALM2AKAP2 PELI2 PFKFB3 PLOD2 PLPP3 SAMD4A SERPINA3 SLC2A14 SLC2A3 SLC4A7 SOCS3 SOD2 STAT3 STOM TEK TGFB2 THBD THBS1 TRIB1 UGCG ZFP36

Column: 41467_2023_42093_MOESM7_ESM.xlsx-Sheet1-TPW_Immunogenic_Cell_Death_ICD_11_ENTPD1
Caption: Supplementary Data 4
Genes (11): CALR CXCL12 ENTPD1 IL17A IL1B IRF7 LRP1 MYD88 TLR2 TLR3 TLR4
